Source: Rummagene, which extracts columns of genes from supplementary tables. Genes are given as human symbols even where the study used another organism, and not in the table's order.

Genes (13): ACTB, AMH, CYP11A1, CYP19A1, FSHR, GAPDH, LHCGR, NANOG, POU5F1, SOX2, STAR, THY1, VIM
Column: cells-10-02126.nxml--Gene
Caption: Milan, Italy using predesigned gene-specific primers and probe sets from TaqManGene Expression Assays (see **Table 1**)  List of primers used for quantitative PCR analysisACTBAMHCYP11A1CYP19A1FSHRGAPDHLHCGRNANOGOCT4REX1SOX2STARTHY1VIM

Paper: PMC8393799
